Paper: PMC4073336
Gene lists read by software from the paper's tables and supplementary files (Rummagene). Names were converted to human gene symbols, whatever the organism studied; row order is not kept.

Column: jvms-76-677.nxml--Item
Caption: Flow cytometry: The primary monoclonal antibodies used in the present study are shown in **Table 1**  Monoclonal antibodies used for flow cytometryCD3CD4CD8CD45RWC1CD14CD21CD282
Genes (6): CD14, CD4, CD8A, CR2, PTPRC, TLR2
